Paper: PMC13583601
Source: Rummagene, which extracts columns of genes from supplementary tables. Genes are given as human symbols even where the study used another organism, and not in the table's order.

Column: v1.xml-Table_1-Gene
Genes (10): IGFBP6, CYP24A1, PDGFRA, PLA2G4A, CTSK, NQO2, HSD11B2, MMP7, CA2, HTR2B

Column: Table1.xlsx-Table_S2-Table_S2_The_MR_results_of_core_genes_on_DKD-related_traits
Genes (9): HSD11B2, CTSK, IGFBP6, NQO2, MMP7, HTR2B, PLA2G4A, PDGFRA, CYP24A1
